Paper: PMC10583380
Source: Rummagene, which extracts columns of genes from supplementary tables. Genes are given as human symbols even where the study used another organism, and not in the table's order.

Column: 13578_2023_1137_MOESM1_ESM.docx-3-Abbr
Caption: Chemicals, antibodies, and siRNAs were listed in Additional file **1**  Additional file 1: Supplementary file 1
Genes (5): ELAVL1 TGFB2 CD274 GAPDH CANX
